Paper: PMC7469973 (part 3 of 3)
Source: Rummagene, which extracts columns of genes from supplementary tables. Genes are given as human symbols even where the study used another organism, and not in the table's order.

Column: ERJ-00217-2020.Supplementary_Tables.xlsx-Table_E17-Unnamed_3
Genes (295): AACS, ABCB9, ABCC1, ABLIM1, ACACB, ACCS, ACO1, ACOT7, ACP5, ADAR, ADARB1, ADGRG1, ADORA3, AFF3, AKAP1, ALAS1, ALDH6A1, AMIGO2, ANGPT2, ANKFY1, ANKRD33B, ANXA4, AP5B1, AREL1, ARHGAP10, ARID1A, ARID3A, ARPP19, ASAP1, ATG14, ATP2C1, ATPAF2, AXIN1, B3GNT2, BACH1, BCAT1, BNIP3L, BTAF1, C11orf24, C11orf42, C1orf105, CAB39, CACNA1D, CACUL1, CAMK1D, CAP1, CARS2, CATSPER4, CCDC32, CCM2, CCND1, CD9, CEBPB, CELF2, CELF6, CHAC1, CHMP3, CHRM1, CHST11, CLC, COL15A1, CORT, CPEB4, CRTC3, CS, CSF2RB, CTNNBL1, CXCR4, DAP, DDC, DICER1, DNAH17, DOCK8, DOP1B, DYRK2, EARS2, ELL3, ELMO1, ENG, EPB41, EPS15L1, EPX, ERGIC1, ERMAP, EXD2, FADS2, FAM151B, FBP1, FECH, FNDC3B, FOXJ2, FOXN2, FOXP1, FRRS1, GALNT12, GATAD2A, GDF5, GDNF, GFPT2, GFRA2, GNA14, GNLY, GPD2, GPI, GPR176, GRAMD1B, GRB10, GSE1, GUSB, HHAT, HIPK2, HK2, HMGXB4, HNRNPLL, HSD17B12, IKZF4, IL34, IL4, IL5RA, INHBA, INHBB, INO80C, INPP4A, INPP5A, INSR, IQSEC1, IRGC, ITIH1, ITPR2, JARID2, JAZF1, KCNH2, KRT19, KSR1, LGALS4, LIF, LIMK2, LITAF, LMAN2, LPCAT2, LPP, LRIG1, LRP12, LRSAM1, LTBP1, LTBP2, LYSMD2, MAP1LC3C, MAPK13, MCC, MED27, METRNL, MFSD6, MGAT3, MIB1, MICAL2, MITF, MKS1, MNT, MSANTD1, MSMP, MTCL1, MTHFS, NADK, NARF, NCK1, NCK2, NCOA6, NCSTN, NECTIN1, NFIA, NHSL3, NPRL3, NR0B2, NRCAM, ODF1, OSBPL3, OSBPL5, PAPSS1, PATJ, PAXBP1, PCCA, PCED1B, PDE4D, PDE6H, PDLIM7, PHF20, PICALM, PIK3AP1, PIK3R1, PIK3R6, PLCL2, PLGRKT, PNN, POPDC2, PPP2CA, PPP2R1B, PRDX6, PRG2, PRKAG2, PRKCZ, PSMC3IP, PTAFR, PTGDR2, PTGER4, PTPN18, PTPRE, PTPRJ, RAB11FIP4, RASGRP1, RASSF2, RASSF3, RHBDD2, RIBC2, RIPOR2, RNASE2, RNASE7, RNF10, RNF122, RNF24, RPS6KA2, RRBP1, RREB1, RTN3, RUMY2, RUNX1, RUSC2, RYBP, RYR3, SAP30L, SCGN, SEC16B, SEC31B, SECISBP2, SEPTIN8, SERPINB2, SETD1A, SIGLEC8, SLC24A3, SLC25A25, SLC25A26, SLC25A33, SLC45A4, SLC4A5, SLC66A2, SLC68A1, SLC7A1, SMOX, SPAST, SPATA12, SPTAN1, STAR, STAT4, STING1, STX2, STX3, STX6, SUSD1, SYNDIG1, TANK, TEAD1, TET3, TFCP2L1, TFF2, TFR2, TFRC, TGFB1I1, TGFB3, TIFAB, TLDC2, TM9SF2, TMED3, TMPPE, TNIK, TNR, TOMM34, TPCN1, TRERF1, TRIB1, TUBD1, UBR1, UCP3, ULBP3, VGLL4, VPS53, WDFY2, WDR20, XIRP1, YWHAQ, ZBTB48, ZFAT, ZNF22, ZNF662, ZNF827, ZNF862
